Gene lists read by software from the paper's tables and supplementary files (Rummagene). Names were converted to human gene symbols, whatever the organism studied; row order is not kept.

Genes (112): ANXA6, APH1B, ARRB2, ASCL1, ASS1, ATP2A1, ATP2A2, B4GALT1, BASP1, BMP7, BRCA1, BRD2, BTK, CADM1, CCN1, CCND1, CCNI, CD74, CD80, CHAC1, CMA1, CNTN1, COL11A2, COL18A1, CRX, CSF1R, CSF3R, CTLA4, CTSG, CYP2E1, DLK2, DLX2, DTX4, DYNC1H1, EEF1A1, EGFL7, EGR1, ETS2, EXT1, EYA1, F2R, FURIN, GATA2, GDPD5, HDAC1, HDAC11, HDAC3, HDAC6, HDAC7, HERPUD1, HES1, HEYL, HIF1AN, HMGCR, HUWE1, IRF7, ITGAM, JAG2, JUNB, KAT2A, LAMB2, MAGEA1, MAMLD1, MMP14, MPO, NCF2, NCF4, NCOR2, NCSTN, NOD2, NOP2, NOTCH4, NQO1, OVOL2, PCDH7, PDE6A, PGLYRP1, PHB2, PNN, POFUT1, PPP2R1B, PSMB9, PTCRA, RAG1, RBMS1, RELB, RGS2, RING1, S100A13, SEC62, SEL1L, SGSM3, SKP1, SLC12A4, SLC20A1, SLC35C1, SLC35H1, SMYD5, SRPK2, STC2, STOM, TBL1X, TGM3, THY1, TLE1, TNFSF4, TNRC6B, TRAF1, TREM2, TRIO, UBR4, ZNF282
Column: 12967_2023_4713_MOESM2_ESM.csv--gene1
Caption: This resulted in a total of **2**  Additional file 2. Table of the pairs of up- and down-regulated genes by Notch signaling. These pairs were used as biological constraints during the training of the k-top scoring pairs (k-TSPs) algorithm

Genes (114): AANAT, ADAM17, APEX1, APH1A, BCL6, BET1, BIRC2, CAMP, CCL5, CCR7, CD2, CD3D, CD3G, CD4, CD69, CDK8, COL7A1, CREBBP, CSF2RA, CX3CL1, DAXX, DDAH2, EGR2, ELL2, EPHA4, ERCC5, ERH, F3, FLOT1, FNDC3A, GADD45B, GFI1, GFI1B, GTF2I, GZMA, GZMB, HDAC2, HDAC5, HPCAL1, HTRA2, ICAM1, ID2, IGF1R, IL12B, IL1R1, ITGA2, ITGAV, ITGB1BP1, JUN, KAT2B, KIT, KLF10, KLF4, KLF5, LAMA5, LCK, LIMK2, MAML1, MAML3, MARCKS, MATK, MEF2A, MGAT2, MTHFD2, MYO1E, NCOR1, NET1, NFATC1, NFKB2, NOTCH1, NOTCH2, PBX3, PDCD10, POGLUT1, PPIF, PSEN2, PSENEN, PSMD10, PSME4, PTGS2, PTHLH, PTPN13, RBP1, RBPJ, RBX1, REV3L, RPE, RPS27A, RRAS2, SERP1, SERPINH1, SFPQ, SLC12A2, SLC3A1, ST3GAL6, STAG2, STAT3, STAT5A, TARS1, TBL1XR1, TCAP, TCIM, TFAP2A, TFDP1, TIPARP, TLE2, TMED2, TOX, TRAT1, TRIP12, TSPAN14, USP22, VPREB1, XBP1
Column: 12967_2023_4713_MOESM2_ESM.csv--gene2

Genes (185): AAK1, ABCC8, ADAM10, ADAM17, AGO1, AGO2, AGO3, AGO4, ANXA6, APH1A, APH1B, ARL6IP5, ARRB1, ARRB2, ASCL1, ATP2A1, ATP2A2, ATP2A3, B4GALT1, BCL2A1, BIRC2, BIRC3, BRCA1, CANX, CARD11, CCL5, CCNC, CCND1, CCR7, CD2, CD28, CD3D, CD3G, CD4, CD69, CD7, CD74, CD80, CD83, CD86, CDK8, CNTN1, COL18A1, CREBBP, CTLA4, CUL1, CX3CL1, DDR1, DLL1, DNER, DTX1, DTX2, DTX4, E2F1, E2F3, EGR1, EGR2, EP300, ERH, EYA1, F2R, FGF10, FLOT1, FURIN, GATA3, GSX2, GZMA, GZMB, HDAC1, HDAC10, HDAC11, HDAC2, HDAC3, HDAC4, HDAC5, HDAC6, HDAC7, HDAC8, HDAC9, HES1, HES5, HEYL, HIF1A, HMGCR, ICAM1, ID2, IL10RA, IL12B, IRF7, ITGAV, ITGB1BP1, JAG1, JAG2, JUN, JUNB, KAT2A, KAT2B, KIT, LAMB2, LAT, LCK, MAML1, MAML2, MAML3, MAMLD1, MESP1, MFNG, MIB1, MIB2, MOV10, NCOR1, NCOR2, NCSTN, NFATC1, NFKB2, NOD2, NOTCH1, NOTCH2, NOTCH3, NOTCH4, NQO1, P2RY10, PCF11, PDCD10, PHB2, POFUT1, POGLUT1, PSEN1, PSEN2, PSENEN, PSMD10, PTCRA, PTHLH, RAB6A, RAG1, RAG2, RBP1, RBPJ, RBX1, RELB, RMP64, RPS27A, RRAS2, S100A13, SEC62, SEL1L, SFPQ, SKP1, SLC12A3, SLC35H1, SLC3A1, SLC4A3, SNW1, ST3GAL3, ST3GAL6, STAT3, STAT5A, TAGLN, TARP, TBL1X, TBL1XR1, TCAP, TFDP1, THY1, TLE1, TLE2, TLE3, TLE4, TMED2, TNFRSF18, TNRC6A, TNRC6B, TNRC6C, TOX, TRAF1, TRAT1, TSPAN10, TSPAN14, TSPAN15, TSPAN17, TSPAN33, TSPAN5, UBA52, WNT1, ZAP70
Column: 12967_2023_4713_MOESM1_ESM.csv--up
Caption: an independent assessment of the signature performance as a second testing dataset (Additional file **1**)  Additional file 1: Table S1. Summary of the datasets included in the analysis. All samples were taken from triplenegative breast cancer patients before initiating neoadjuvant chemotherapy. T taxane, A anthracycline, F fluorouracil, C cyclophosphamide, E epirubicin, FNA fine needle aspiration, NACT neoadjuvant chemotherapy. Figure S1. Prognostic value of the TSP signature in patients with triple-negative breast cancer in the METABRIC dataset. A Receiver operating characteristic (ROC) curve showing the performance of the Notch TSP signature in predicting relapse-free survival in triple-negative breast cancer patients (n = 157). B Kaplan‒Meier survival curves showing the association between the signature’s predictions and relapse-free survival in the same set of patients. C Kaplan‒Meier survival curves demonstrating the association of each individual pair and relapse-free survival in the same set of patients. ‘p’ denotes the log-rank p value

Genes (119): AANAT, APEX1, ASS1, BASP1, BCL6, BEND6, BET1, BMP7, BRD2, BTK, CADM1, CAMP, CCN1, CCNI, CDK11A, CHAC1, CMA1, COL11A2, COL7A1, CRX, CSF1R, CSF2RA, CSF3R, CTSG, CYP2E1, DAXX, DDAH2, DLK2, DLX1, DLX2, DYNC1H1, EEF1A1, EGFL7, ELL2, EPHA4, ERCC5, ETS2, EXT1, F3, FNDC3A, GADD45B, GATA2, GDPD5, GFI1, GFI1B, GTF2I, HERPUD1, HIF1AN, HPCAL1, HTRA2, HUWE1, IGF1R, IL1R1, ITGA2, ITGAM, KLF10, KLF4, KLF5, LAMA5, LIMK2, LRRC25, MAGEA1, MARCKS, MATK, MEF2A, MGAT2, MMP14, MPO, MTHFD2, MYO1E, NCF2, NCF4, NET1, NOP2, OVOL2, PBX3, PCDH7, PDE6A, PGLYRP1, PNN, PPIF, PPP2R1B, PSMB9, PSME4, PTGS2, PTPN13, RBMS1, REV3L, RGS2, RING1, RITA1, RPE, SERP1, SERPINH1, SGSM3, SLC12A2, SLC12A4, SLC20A1, SLC35C1, SMYD5, SRPK2, STAG2, STC2, STOM, TARS1, TCIM, TFAP2A, TGM3, TIPARP, TNFSF4, TREM2, TREML1, TRIO, TRIP12, UBR4, USP22, VPREB1, XBP1, ZNF282
Column: 12967_2023_4713_MOESM1_ESM.csv--down

Paper: PMC10647131
